Paper: PMC8508774
Gene lists read by software from the paper's tables and supplementary files (Rummagene). Names were converted to human gene symbols, whatever the organism studied; row order is not kept.

Column: ijms-22-10378.nxml--ADAMs_ADAMTS
Caption: 5, as several lines of evidence indicate their importance in malignant CNS tumors [52,54] (**Table 1**)  The significance of selected ADAM family members as potential biomarkers of CNS tumorsADAM12RT-PCRGelatin zymographyImmunoblottingRT-PCRImmunohistochemistryADAM8, -12, -15, -17, and -19ADAM9ADAM17ADAM10ADAMTS4, -5ADAMTS8
Genes (5): ADAM17, ADAM10, ADAMTS8, ADAM9, ADAM12
